Paper: PMC6367721
Source: Rummagene, which extracts columns of genes from supplementary tables. Genes are given as human symbols even where the study used another organism, and not in the table's order.

Column: pgs-19-771.nxml-Table_3-Gene; pgs-19-771.nxml-Table_4-Gene_s
Caption: **Table 4**  Prevalence of medication use at either discharge or first follow-up (n = 122) and the associated gene(s) with FDA or CPIC pharmacogenetic guidanceCYP2C19SLCO1B1CYP2C9, VKORC1CYP2C9CYP2D6CYP2C19, CYP2D6HLA-BCYP2C9, HLA-B
Genes (5): CYP2C19, CYP2C9, CYP2D6, HLA-B, SLCO1B1
